Paper: PMC8065123
Gene lists read by software from the paper's tables and supplementary files (Rummagene). Names were converted to human gene symbols, whatever the organism studied; row order is not kept.

Column: 41467_2021_22652_MOESM3_ESM.xlsx-Fig_2e-Figure_2e
Genes (9): ATP5F1A, ATP5F1C, COX5A, COX7C, NDUFB3, NDUFS6, NDUFS8, SDHD, UQCRFS1

Column: 41467_2021_22652_MOESM3_ESM.xlsx-Fig_3b-Unnamed_1
Genes (10): ATP5F1A, ATP5F1B, ATP5F1C, ATP5F1D, ATP5F1E, COX5A, COX6C, COX7C, NDUFB3, NDUFS7

Column: 41467_2021_22652_MOESM3_ESM.xlsx-Fig_5d-Unnamed_1
Genes (9): ATP5F1A, ATP5F1C, COX5A, NDUFA8, NDUFAB1, NDUFB3, NDUFS6, SDHD, UQCRFS1

Column: 41467_2021_22652_MOESM3_ESM.xlsx-Fig_6f-Unnamed_1
Genes (12): ACLY, ACSS2, CREBBP, ELP3, HAT1, KAT2A, KAT2B, KAT5, KAT6A, KAT6B, KAT7, KAT8

Column: 41467_2021_22652_MOESM3_ESM.xlsx-Fig_6i-Unnamed_1; 41467_2021_22652_MOESM3_ESM.xlsx-Fig_6k-Unnamed_1
Genes (6): ATP5F1A, ATP5F1C, COX7C, NDUFB3, SDHD, UQCRFS1

Column: 41467_2021_22652_MOESM3_ESM.xlsx-Suppl_1d-Unnamed_1
Genes (9): ATP5F1A, ATP5F1C, COX5A, NDUFA8, NDUFB3, NDUFS6, SDHD, TEAD4, UQCRFS1

Column: 41467_2021_22652_MOESM3_ESM.xlsx-Suppl_2a-Unnamed_1
Genes (9): ATP5F1A, ATP5F1C, COX5A, COX7C, NDUFA8, NDUFB3, SDHD, TEAD4, UQCRFS1
